Paper: PMC12313268
Source: Rummagene, which extracts columns of genes from supplementary tables. Genes are given as human symbols even where the study used another organism, and not in the table's order.

Column: v1.xml-Table_2-Gene_Symbol
Genes (14): SIGLEC14, CD8A, CD2, HLA-DQA1, ADAMTSL1, HLA-DQA2, SSX2B, MZB1, ANKRD22, CXCL10, CCR5, HLA-DQB2, GBP5, JCHAIN

Column: v1.xml-Table_2-Ensembl_Gene_ID
Genes (22): CD8A, HLA-DQA2, CD2, CD74, CD38, HLA-DQB2, TNFRSF11B, HLA-DRA, JCHAIN, CD3E, MZB1, HLA-DPB1, SSX2B, HLA-DPA1, CCR5, CXCL10, ANKRD22, LDOC1, GBP5, HLA-DQA1, ADAMTSL1, SIGLEC14

Column: v1.xml-Table_3-Gene_Symbol
Genes (17): CRKL, CCDC85B, DSP, CNN1, ARRDC3, PLIN2, RBM45, ZNF577, ALMS1, EGR1, MYH6, MTSS2, UGP2, NRIP1, ZCCHC2, HILPDA, MAP3K8

Column: v1.xml-Table_3-Ensembl_Gene_ID
Genes (23): HILPDA, DSP, EGR1, ZNF385D, HSPA1B, MTSS2, DNAJB1, MAP3K8, NRIP1, CCDC85B, HSPA1A, CNN1, ZCCHC2, RBM45, ARRDC3, GP6, MYH6, UGP2, ALMS1, NFIL3, PLIN2, ZNF577, CRKL
